Paper: PMC9234961
Gene lists read by software from the paper's tables and supplementary files (Rummagene). Names were converted to human gene symbols, whatever the organism studied; row order is not kept.

Column: jm1c02175_si_002.xlsx-SAFETYScan-Assay_Target
Caption: jm1c02175_si_002.xlsx
Genes (35): ADRB2, ROCK1, CCKAR, MT-CO1, OPRM1, MT-CO2, AR, PDE3A, OPRD1, KDR, CHRM3, SLC6A3, EDNRA, CHRM1, ADORA2A, CNR1, HTR3A, HTR1B, HTR2A, OPRK1, CNR2, INSR, MAOA, ADRB1, DRD1, ADRA1A, SLC6A4, HTR1A, HRH2, CHRM2, HRH1, ADRA2A, AVPR1A, LCK, HTR2B

Column: jm1c02175_si_002.xlsx-KINOMEscan_scanMAX_panel-DiscoveRx_Gene_Symbol
Caption: jm1c02175_si_002.xlsx
Genes (359): CDK17, ZAP70, FGR, STK3, AURKA, MAPK8, PLK4, ULK1, MAP3K15, SLK, CAMK1D, ERBB2, DCLK2, PIM3, WNK4, DAPK3, PIK3CG, HIPK1, CSK, MAP4K3, PAK2, RIOK3, SIK2, EPHB2, PIK3C2G, CDK7, MAP2K5, NTRK2, DYRK2, CAMK2G, TNK2, ACVR1, FLT1, STK25, CDK11B, SGK1, PLK2, SBK1, PKN2, MAP3K1, MATK, DAPK1, PAK4, FGFR3, TTK, TBK1, MAP2K6, PIK3CB, TLK1, BMX, GSK3B, STK39, DMPK, PIK3C3, RET, DDR1, CDK4, MAP4K4, AKT2, GRK2, MYLK2, MAP4K1, SNRK, CDK16, MINK1, TAOK2, WNK2, CDKL3, HUNK, SRPK3, MERTK, GRK7, MKNK2, EPHA2, MAST1, CLK1, ACVR2A, AURKC, BMP2K, PHKG2, LATS1, CSNK2A2, SGK3, COQ8B, FGFR2, TSSK3, CSNK1G2, NEK3, CAMK2D, EPHA1, PIP5K1A, RIPK1, LATS2, CHEK2, STK32B, ABL2, MKNK1, MAP3K20, TSSK1B, LIMK1, CDKL5, ROCK1, LIMK2, NEK1, FLT3, STK16, MYLK, NTRK3, SRPK2, BMPR2, STK10, STK33, VRK2, PAK3, EPHA3, ERBB4, TNIK, MAP3K5, FLT4, ACVR2B, CDKL1, MAP4K5, PRKCD, MARK1, MAK, CDK15, PDGFRA, CDC42BPB, WNK3, HIPK3, ACVR1B, STK36, MAPK9, TGFBR1, DYRK1B, BRSK2, RPS6KB1, PRKD3, HCK, IKBKE, INSRR, RAF1, HASPIN, NTRK1, MARK3, CSF1R, ITK, PTK2, CHUK, MAP3K2, TEK, MAP2K3, CDK2, CSNK1G3, MST1, TYRO3, TNK1, LRRK2, NEK9, MYO3A, EPHB1, NEK6, RIPK2, CIT, EPHB3, MAP3K3, CSNK2A1, OSR1, GRK4, CDK13, TAOK1, CAMK1, MYO3B, PIM1, MUSK, FES, STK32A, CAMKK2, DCLK3, NEK5, ERN1, NEK7, IKBKB, NLK, EPHB6, CAMKK1, ERBB3, GAK, ROCK2, PTK6, CDK18, NEK11, EPHB4, AXL, EPHA8, STK17A, MAPK1, TGFBR2, MAPK7, TRPM6, WNK1, CDK9, CSNK1A1L, EGFR, NIM1K, PHKG1, STK24, NEK4, FER, RIPK4, MYLK4, CAMK1G, CDK3, WEE1, PRKD1, DAPK2, TNNI3K, CDK11A, CILK1, MAPK10, FGFR4, PRKCQ, BLK, ULK2, PAK5, AKT1, STK26, SIK3, MAP3K19, MAP2K4, PI4KB, PDPK1, PKMYT1, MAPKAPK5, IRAK3, PIP5K1C, PRKCE, PIP4K2C, NEK10, DYRK1A, CLK4, MARK2, PRKG2, CDKL2, PKN1, PIM2, PIK3CA, IGF1R, CASK, CDK8, PLK3, PRKX, TXK, BRSK1, EPHA6, CLK3, BRAF, PAK6, MAP2K2, LYN, EIF2AK1, KDR, TIE1, CSNK1D, NEK2, NUAK2, SYK, CSNK1E, TESK1, AURKB, SRPK1, SGK2, PIKFYVE, NUAK1, CSNK1G1, MST1R, STK32C, CSNK1A1, MAP3K4, PAK1, FRK, FYN, CAMK2A, STK35, MAP3K11, INSR, EPHA4, PRKCH, MAPK15, PTK2B, MARK4, EPHA5, GRK3, MELK, MAP3K10, WEE2, IRAK4, PIK3CD, ALK, PIP4K2B, AAK1, CDC42BPA, BMPR1B, MAP2K1, MET, MAP3K13, STK11, PIK3C2B, CDK14, PRKG1, FGFR1, MAP4K2, DDR2, KIT, ACVRL1, SRC, RIOK1, DCLK1, MTOR, BTK, HIPK4, MAP3K9, IRAK1, ULK3, EIF2AK2, RIOK2, TAOK3, PRKD2, STK17B, LCK, HIPK2, DSTYK, BMPR1A, MAPK3, LTK, MAP2K7, SRMS, TEC, COQ8A, TLK2, PRKCI, ROS1, CDK5, MAPKAPK2, GRK1, MAP3K6, PLK1, EPHA7, GSK3A, BUB1, CAMK2B, CAMK4, AKT3, CHEK1, PDGFRB, CDC42BPG, STK38L, ANKK1, CLK2

Column: jm1c02175_si_002.xlsx-KINOMEscan_scanMAX_panel-Entrez_Gene_Symbol
Caption: jm1c02175_si_002.xlsx
Genes (389): EIF2AK2, DAPK1, STK25, FER, ROS1, TNK2, ABL1, CLK2, PRKCD, TSSK3, MAPK10, RPS6KA2, CDK11A, MARK3, TLK2, SGK2, RAF1, ANKK1, CAMK1, RIPK4, CDK18, RPS6KB1, EGFR, RPS6KA6, PRKACB, NEK10, YES1, EPHA1, MARK4, MAP4K3, MST1R, OXSR1, EIF2AK1, MAP3K10, RPS6KA1, PAK5, PI4KB, FGR, CSNK1D, ABL2, BMX, LIMK2, MAP2K1, EPHB6, NEK11, STK16, PIP4K2C, STK26, TNIK, PIM2, MKNK1, BUB1, MAP2K6, AXL, BMP2K, SIK1, MYLK4, MAP3K9, CSNK1A1L, RIOK1, PRKAA1, CAMKK2, MAP3K14, PLK2, RPS6KA4, MAP3K7, SGK3, PTK2B, IRAK4, GRK1, STK33, PTK6, PIM3, MAP3K3, INSRR, MYO3B, TLK1, CSNK1E, DDR2, MELK, ULK1, CDK14, MAP4K4, RET, CDK16, PRKG2, EPHB3, STK39, PIK3C3, HIPK2, MAPK14, PLK3, CHEK2, TIE1, PIM1, PRKCQ, NEK1, WNK1, STK38, CSNK2A2, CDK17, SRC, FGFR3, MYLK2, GRK2, SGK1, CAMK2G, SRMS, BMPR2, TEK, PLK4, WNK4, ACVR2A, WNK2, PRKD3, MAP3K13, DCLK1, IGF1R, SBK1, FGFR2, DYRK1A, CDK5, PKN1, EPHA7, STK4, HCK, NUAK2, COQ8B, SRPK3, MAP3K11, CDKL1, ACVR1B, MAP4K1, TAOK2, PIKFYVE, HIPK1, BMPR1A, NUAK1, NEK7, AURKC, PRKACA, PAK1, TYK2, MAK, MAPK13, EPHA3, FRK, GRK4, STK11, NEK3, ERBB2, MAP2K3, DYRK1B, PIP4K2B, VRK2, GRK3, FLT1, TAOK3, TYRO3, SRPK2, EPHA2, FLT3, CAMKK1, PRKD2, EPHA6, MAPK15, IRAK3, CDK4, MAP4K5, GAK, MAP3K5, AURKA, STK36, HASPIN, CDK13, EPHB2, MAPK6, TBK1, TESK1, BRSK1, ERBB3, KDR, SRPK1, DAPK3, WEE1, DDR1, EPHB4, STK38L, BLK, MAPK3, MAP3K20, TEC, FGFR4, NTRK2, CSF1R, CDC42BPA, FES, PRKX, CDK7, CDK19, MAPKAPK5, LATS1, RIPK2, PAK2, NLK, ITK, TAOK1, MTOR, MAP2K7, CAMK2B, CDC42BPB, CDKL3, CAMK4, IKBKB, MAP3K6, TNNI3K, CLK3, PHKG1, CAMK1G, INSR, RPS6KA3, LTK, PTK2, CHEK1, FGFR1, BRAF, PAK3, MAPK4, MAST1, PRKAA2, SLK, MAPK7, PIK3C2G, CAMK2A, MAP2K2, PKN2, STK24, PDGFRB, RIPK1, AKT3, PIP5K1A, DAPK2, PNCK, CAMK2D, KIT, NEK6, PAK4, DCLK3, PIK3CB, LATS2, MAPK1, CDKL5, STK32C, CSNK1G2, MAP3K4, PIK3C2B, MAP3K15, TNK1, CSNK1G3, ROCK1, CSK, PIK3CA, CLK1, NEK5, RIOK3, CILK1, IRAK1, HIPK4, HUNK, MAP4K2, LRRK2, ALK, GSK3A, BRSK2, NEK2, CDK11B, MARK1, EPHB1, ULK3, NEK4, SYK, CHUK, MAPKAPK2, MUSK, MAP3K1, PRKD1, STK3, NEK9, TXK, ULK2, STK17B, TGFBR2, PRP4K, IKBKE, NTRK1, PRKG1, PIK3CG, COQ8A, PDPK1, EPHA4, CDC42BPG, PDGFRA, AAK1, GSK3B, WNK3, MAP3K19, MATK, PRKCI, LCK, STK32A, DYRK2, CDK9, ZAP70, BMPR1B, MAPK11, TGFBR1, CSNK2A1, LIMK1, ACVR2B, JAK3, STK32B, MAP3K12, CLK4, EPHA5, DSTYK, MAPK12, PHKG2, ERN1, MAP3K2, PLK1, GRK7, CDK2, RPS6KA5, AURKB, PIK3CD, FYN, MAPK8, EPHA8, PRKCE, CDK8, TSSK1B, MYO3A, ROCK2, STK10, ERBB4, MAP2K5, PKMYT1, PIP5K1C, AKT1, RIOK2, JAK2, WEE2, CASK, HIPK3, EIF2AK4, CDKL2, FLT4, SNRK, LYN, ACVRL1, MYLK, STK17A, MAPK9, CAMK1D, CIT, CSNK1G1, CDK15, PAK6, TTK, SIK2, MET, MERTK, ACVR1, JAK1, DMPK, MARK2, MKNK2, STK35, CSNK1A1, MAP2K4, MINK1, NTRK3, TRPM6, BTK, PRKCH, DCLK2, MYLK3, CDK3, AKT2
